Gene lists read by software from the paper's tables and supplementary files (Rummagene). Names were converted to human gene symbols, whatever the organism studied; row order is not kept.

Genes (11): ABCA4, FOXE1, MAFB, FGFR2, IRF6, TGFB3, VAX1, TFAP2A, BMP4, RIPK4, TGFA
Column: v1.xml-Table_II-Gene

Genes (7): RIPK4, FGFR2, IRF6, TFAP2A, TGFB3, FOXE1, TGFA
Column: v1.xml-Table_III-Gene

Paper: PMC3898350
